Paper: PMC10590924
Source: Rummagene, which extracts columns of genes from supplementary tables. Genes are given as human symbols even where the study used another organism, and not in the table's order.

Column: fmicb-14-1267078.nxml--Target_gene
Caption: IL6IFNB1IFIT1ISG15sXBP1tXBP1EDEM1HSPA5TUBA1A
Genes (7): EDEM1 HSPA5 IFIT1 IFNB1 IL6 ISG15 TUBA1A
